Paper: PMC5720937
Gene lists read by software from the paper's tables and supplementary files (Rummagene). Names were converted to human gene symbols, whatever the organism studied; row order is not kept.

Column: leu2017182x2.docx-1-Gene
Caption: Click here for additional data file
Genes (70): CCNH, CDK7, CETN2, COPS2, COPS3, COPS4, COPS5, COPS6, COPS7A, COPS8, CUL4A, CUL4B, DDB1, DDB2, ERCC1, ERCC2, ERCC3, ERCC4, ERCC5, ERCC6, ERCC8, GPS1, GTF2H1, GTF2H2, GTF2H3, GTF2H4, GTF2H5, LIG1, LIG3, MMS19, MNAT1, NEDD8, PCNA, POLD1, POLD2, POLD3, POLD4, POLE, POLE2, POLE3, POLE4, POLR2A, POLR2B, POLR2C, POLR2D, POLR2E, POLR2F, POLR2G, POLR2H, POLR2I, POLR2J, POLR2K, POLR2L, RAD23A, RAD23B, RBX1, RFC1, RFC2, RFC3, RFC4, RFC5, RPA1, RPA2, RPA3, RPA4, TCEA1, USP7, XAB2, XPA, XPC

Column: leu2017182x2.docx-3-NER_genes
Caption: Click here for additional data file
Genes (27): CDK7, CETN2, COPS2, COPS3, COPS8, CUL4A, CUL4B, ERCC2, ERCC8, GTF2H1, GTF2H3, LIG1, LIG3, POLD1, POLD2, POLD3, POLE, POLE3, POLR2A, POLR2B, POLR2F, POLR2L, RFC3, RPA4, TCEA1, USP7, XPC
